Paper: PMC8129531 (part 2 of 4)
Source: Rummagene, which extracts columns of genes from supplementary tables. Genes are given as human symbols even where the study used another organism, and not in the table's order.

Column: Table_2.xlsx-Cluster_3-HGNC_ID
Caption: seawater transfer we compared the snRNAseq profiles at different developmental points [Figure 2A and **Supplementary Table 2**]  Click here for additional data file
Genes (1399): ABCA2, ABCB1, ABCB6, ABCB9, ABCC3, ABCD2, ABCG2, ABHD10, ABHD6, ABO, ACAP1, ACER2, ACER3, ACKR5, ACOT11, ACOT6, ACOT9, ACOXL, ACP2, ACP5, ACSBG2, ACSL1, ACTG1, ACTR2, ACTR3, ADA, ADA2, ADAP2, ADCY7, ADGRF1, ADGRF3, ADGRG3, ADISSP, ADO, ADRA2A, ADRB3, AEBP2, AGAP2, AGPAT5, AGPS, AGXT2, AHCYL1, AHNAK, AIF1, AIRIM, AKIRIN1, AKR1B1, ALCAM, ALG13, ALG5, ALKBH5, ALOX12, ALOX5, ALOXE3, AMPD2, ANAPC1, ANAPC5, ANKRD13B, ANO1, ANO6, ANO9, ANXA11, AP1M1, AP1M2, AP2A2, AP2S1, AP5Z1, APAF1, APBB1IP, APEH, APOD, APTX, AQP3, ARAP1, ARF1, ARF6, ARG2, ARHGAP10, ARHGAP11A, ARHGAP15, ARHGAP17, ARHGAP25, ARHGAP30, ARHGAP44, ARHGAP45, ARHGDIB, ARHGEF16, ARHGEF6, ARHGEF9, ARID1B, ARID3A, ARID3B, ARL10, ARL4C, ARL4D, ARL5A, ARL6IP5, ARL9, ARPC1B, ARPIN, ARRB2, ARSB, ART4, ASAH1, ASTE1, ASTL, ASXL2, ATF6B, ATG13, ATG3, ATG4D, ATP13A2, ATP6AP1, ATP6V0B, ATP6V0D1, ATP6V1A, ATP6V1D, ATP6V1H, ATP7A, ATP8B1, ATP8B3, AVIL, AVPI1, B2M, B4GALT1, B4GALT6, BCAT1, BCL10, BCL2, BCL2L1, BCL2L11, BCL2L14, BCL6, BCL7B, BCO2, BECN1, BIN2, BIN3, BLNK, BLOC1S1, BNIP1, BNIPL, BOLA2B, BPGM, BPI, BRCC3, BRF2, BRI3BP, BSPRY, BTG1, BTLA, BTN1A1, C17orf75, C18orf32, C1QA, C1QTNF4, C1orf116, C3orf38, C5AR1, C5orf22, C5orf63, C6orf120, C6orf89, C8orf48, CA5B, CACFD1, CACNA1E, CACNA2D3, CACUL1, CALCOCO2, CALHM5, CALHM6, CALM3, CAMK1D, CAPN2, CAPZA1, CARD14, CARD9, CASP1, CASP10, CASP14, CASP3, CASP6, CASP9, CBFB, CBS, CBX4, CCDC142, CCDC69, CCDC87, CCER1, CCL20, CCL22, CCL26, CCL7, CCM2, CCN1, CCND1, CCNG2, CCNYL1, CCR4, CCR6, CCR7, CCR9, CD164, CD2, CD200, CD274, CD2AP, CD300LD, CD38, CD3E, CD4, CD40, CD40LG, CD48, CD53, CD58, CD6, CD74, CD79B, CD82, CD83, CDADC1, CDC42, CDC50A, CDCP1, CDH26, CDH6, CDH7, CDK19, CDKN2B, CDS2, CEACAM20, CERK, CERS5, CERT1, CFLAR, CGAS, CGN, CGRRF1, CHGA, CHIA, CHKA, CHMP1A, CHMP1B, CHMP3, CHMP4B, CHMP4C, CHMP6, CHODL, CHP2, CHRAC1, CHRNE, CHST13, CHURC1, CIB2, CISD1, CLCC1, CLCN2, CLDN3, CLDN4, CLDN8, CLEC4E, CLIC1, CLINT1, CMTM4, CNDP2, CNKSR1, CNKSR2, CNPY3, COQ4, COQ8A, COX8A, CPTP, CRACR2A, CRAT, CREBL2, CREBRF, CREG1, CRISP2, CRLF1, CRP, CRTAM, CSDC2, CSF1R, CSF3R, CSK, CST7, CTDSP1, CTLA4, CTNS, CTSA, CTSB, CTSD, CTSH, CTSS, CTSZ, CUEDC2, CXADR, CXCL10, CXCL9, CXCR3, CXorf38, CYB5R3, CYB5R4, CYBB, CYFIP2, CYP1A1, CYP1B1, CYP2U1, CYP3A4, CYP46A1, CYP4B1, CYP4F22, CYRIA, CYRIB, CYTH4, CYTIP, DBF4, DBNL, DCAF6, DCBLD1, DCP2, DCPH1, DCUN1D3, DDX21, DDX41, DEF6, DENND10, DENND1B, DENND2D, DESI1, DGAT1, DGKA, DGKH, DGKQ, DHTKD1, DHX58, DMRT2, DNAJB6, DNAJB9, DNAJC18, DNASE2, DNM1L, DNMT3B, DNTT, DOCK11, DOCK2, DOCK8, DOK2, DPY19L4, DRAM1, DRAM2, DSC2, DSG2, DSP, DTX1, DUSP10, DUSP2, E2F1, E2F4, EAPP, ECHDC3, ECM1, EDARADD, EDN2, EDRF1, EFCAB14, EFHD2, EGR2, EGR3, EHBP1L1, EHD1, EHD3, EHF, EIF2AK2, EIF3H, EIF4E3, EIF4EBP2, ELAVL1, ELF2, ELF3, ELL3, ELMO1, ELOVL5, EMD, EML3, ENDOD1, ENOSF1, ENTPD2, EOMES, EPHX1, EPHX2, EPS8L1, EPS8L3, EPX, ERAL1, ERH, ERP44, ESRRG, ESYT1, ESYT3, ETF1, ETS1, EVI5L, EVPL, EXO5, EXOC6, EXOC8, F11R, FAM133B, FAM161A, FAM167A, FAM174C, FAM177A1, FAM217B, FAM43A, FAM78A, FAS, FBXL14, FBXO3, FBXO6, FBXW11, FCER1G, FCGR1A, FCHSD1, FEM1C, FERMT3, FES, FEV, FFAR2, FGD4, FHIP2B, FIBP, FIGNL1, FLOT1, FLOT2, FLT3, FLVCR1, FMO5, FNBP1, FNIP1, FOXI1, FOXN2, FOXQ1, FRK, FTCD, FTCDNL1, FUBP3, FUCA1, FUCA2, FUNDC1, FXN, FYB1, FYN, GAB3, GABARAPL2, GAD1, GADD45A, GALC, GALK1, GALK2, GALM, GALNS, GALNT14, GALNT17, GALNT5, GBP1, GCHFR, GCM2, GCNT3, GCNT4, GCOM1, GDI2, GDPD5, GET1, GFPT2, GFUS, GGPS1, GIMAP7, GIT2, GJB2, GK5, GLA, GLB1, GLB1L2, GLIPR1, GLP2R, GLTP, GMFB, GMIP, GNA14, GNAI2, GNAI3, GNAZ, GNMT, GNPAT, GNPDA2, GOLGA7, GOT2, GPD1, GPER1, GPM6B, GPR132, GPR141, GPR155, GPR173, GPR18, GPR25, GPR55, GPR82, GPRC5C, GPRIN2, GPSM3, GPT, GRAMD1B, GRAP2, GRB14, GRIN2B, GRINA, GRK5, GRK6, GRN, GSAP, GTF2E2, GTF2H4, GTF2IRD2B, GTPBP2, GTPBP8, GZMB, GZMK, HACD2, HACD3, HACL2, HAGH, HAX1, HBEGF, HBP1, HBS1L, HCAR2, HCLS1, HCRTR2, HDAC8, HDDC3, HDGF, HEBP2, HELB, HELZ2, HEMK1, HEPACAM2, HEXB, HEXIM1, HLA-DQA1, HLA-DQB1, HMG20B, HMGB3, HMGN1, HMX2, HMX3, HNRNPR, HOMER2, HOMEZ, HP1BP3, HPS3, HPSE, HS6ST1, HSD11B1L, HSD17B14, HSD17B2, HSF1, HSPA13, HSPA1B, HSPBP1, HTR7, ICA1, ICE2, IFFO1, IFI30, IFIT5, IGBP1, IGF2BP1, IGFBP1, IGSF6, IKZF1, IKZF2, IL10RB, IL12B, IL17RA, IL17RE, IL1B, IL1R1, IL1R2, IL1RAP, IL20RA, IL21R, IL2RG, IL33R, IL4I1, IL6R, IL7R, ILRUN, IMP4, IMPA1, INF2, ING5, INPP4A, INPP5D, INPP5K, IPCEF1, IRAG2, IRF1, IRF2, IRF4, IRF8, IRGC, ISCA2, ITFG1, ITGAE, ITGAL, ITGAM, ITGB2, ITK, ITPKB, ITPR1, ITPR3, ITPRIP, JAK2, KALRN, KBTBD11, KCNG3, KCNIP1, KCNJ15, KCNJ16, KCTD12, KCTD17, KDM2B, KIAA0232, KIAA0319L, KIAA0513, KIAA1191, KLF15, KLF4, KLF6, KLF8, KLHL6, KMO, KMT5B, KRAS, KRT14, KRT8, KSR1, L2HGDH, L3MBTL4, LACC1, LAMP3, LAMTOR4, LASP1, LAT2, LBH, LCAT, LCK, LCMT2, LCP1, LCP2, LDLR, LENG1, LEPROT, LGALS3BP, LGALS8, LGMN, LIMK1, LIPH, LMBR1L, LMBRD1, LMBRD2, LNPEP, LOC102724594, LONRF2, LPXN, LRCH2, LRCH4, LRRK2, LSP1, LTA4H, LTC4S, LURAP1L, LY75, LYG2, LYN, LYSET, LYSMD1, LYZ, LZTFL1, M6PR, MACC1, MAF1, MAFB, MAL, MAN1A1, MAN1C1, MAN2C1, MANBAL, MAP3K14, MAP3K5, MAP3K6, MAP3K8, MAP4K2, MAPK13, MAPK8IP1, MAPKAPK3, MARCKS, MARCKSL1, MATK, MAU2, MBTD1, MCF2L, MCL1, MDP1, MEF2C, METTL9, MFSD1, MFSD6, MFSD8, MGARP, MGAT3, MID1IP1, MINPP1, MKNK2, MLLT6, MLXIP, MMD, MOB1A, MOB3A, MOCOS, MOV10, MPDU1, MPEG1, MPL, MPP1, MPV17L, MR1, MS4A15, MS4A2, MSMB, MSN, MTMR1, MUC15, MX1, MYCL, MYD88, MYH8, MYLIP, MYO1F, MYO7A, NAALADL2, NADSYN1, NAGA, NAPA, NAPB, NCF1, NCF2, NCKAP1L, NCOR2, NCSTN, NDFIP1, NDRG2, NDRG3, NECTIN2, NECTIN4, NEK10, NEU1, NEURL3, NFKB2, NFKBID, NFKBIE, NFKBIZ, NFRKB, NHERF1, NIPA2, NIPAL3, NLRC5, NMI, NOD1, NOL4L, NPC2, NPDC1, NR1I2, NR3C1, NRARP, NRIP2, NRM, NRXN1, NSF, NT5C1A, NTN4, NUB1, NUBPL, NUDCD1, NUDT18, NUGGC, OGFOD2, OGFR, OGFRL1, OPHN1, OPTN, ORAI1, ORMDL2, OSBP2, OSBPL9, OXCT1, OXER1, OXR1, P2RX4, P2RX7, P2RY13, P2RY4, PABPC1, PACC1, PACS1, PAIP2, PALM3, PANK1, PARD6B, PARG, PARP10, PARP12, PARP14, PARP15, PARP2, PARP9, PATZ1, PAX1, PBX1, PCDH11X, PCGF5, PCMTD1, PDCD10, PDCD7, PDE2A, PDE7A, PDHA1, PDXDC1, PERP, PEX16, PEX19, PFKFB4, PFKP, PGAM5, PGBD3, PGD, PGPEP1, PGRMC1, PHACTR1, PHF6, PHTF1, PHYHIPL, PIGH, PIGK, PIK3AP1, PIK3C2B, PIK3CD, PIK3CG, PIK3R3, PIK3R5, PIK3R6, PIP4K2C, PIP4P1, PIP5K1A, PIP5K1B, PIP5KL1, PITPNM2, PJA2, PLA2G4F, PLAAT4, PLCD1, PLCD3, PLCG2, PLCXD1, PLD3, PLD4, PLEKHA2, PLEKHG7, PLEKHO1, PLK3, PLP2, PLPP1, PLPPR2, PLXDC2, PLXNC1, PMM1, PNP, PNRC1, PNRC2, POF1B, POLR2F, POU2AF2, POU2F2, POU2F3, PPARD, PPBP, PPM1H, PPM1K, PPP1R11, PPP1R12C, PPP1R14A, PPP1R3G, PPP1R9B, PPP2R5A, PPP2R5C, PPP3CA, PPP3R1, PRF1, PRKACA, PRKAR1B, PRKCD, PRKCH, PRKD3, PRLR, PRMT2, PROX1, PRP4K, PRSS27, PRSS33, PRSS57, PSAP, PSEN2, PSMA7, PSMD10, PSMD4, PSME1, PSMF1, PSTPIP1, PSTPIP2, PTAFR, PTDSS1, PTGES, PTGIS, PTGS2, PTMA, PTP4A1, PTPN1, PTPN11, PTPN18, PTPN3, PTPN6, PTPN7, PTPRC, PTPRN2, PTPRZ1, PYGB, QSOX1, RAB11A, RAB11B, RAB11FIP4, RAB17, RAB20, RAB22A, RAB25, RAB27A, RAB27B, RAB35, RAB37, RAB39B, RAB3IP, RAB4A, RAB5B, RAB7A, RAB8A, RAC2, RALA, RALB, RALGDS, RANBP3, RAP1GAP, RAP1GAP2, RAPGEF6, RASGEF1C, RASGRF1, RASGRP1, RASGRP2, RASSF3, RASSF5, RBBP6, RBBP8, RBCK1, RBM12, RBM12B, RBM38, RBM43, RBM7, RCAN1, RENBP, RFFL, RFK, RFLNA, RFTN1, RFXANK, RGL2, RGS13, RGS14, RGS17, RGS18, RGS4, RHBDD2, RHBDD3, RHCG, RHEB, RHOA, RHOF, RHOG, RHOV, RIGI, RIPK1, RLF, RMI2, RNASET2, RNF103, RNF122, RNF128, RNF138, RNF170, RNF186, RNF19B, RNF208, RNF225, RNFT1, RNH1, RORA, RPRD1A, RPS6KA1, RPS6KB1, RSAD2, RTCB, RTF2, RTN1, RTN3, RUBCNL, RUFY3, RUNDC3B, RUNX3, RWDD3, RXRB, S100P, SACK1B, SACS, SAMD12, SAMD9, SAMSN1, SAP30BP, SARS2, SASH3, SAYSD1, SCARB1, SCNM1, SCRN2, SDC4, SEC14L2, SEL1L3, SELPLG, SEMA4A, SEMA4F, SENP3, SERBP1, SERINC1, SESN1, SESN3, SFTPB, SGPP2, SH2D1A, SH2D1B, SH2D7, SH3BP1, SH3GL3, SH3KBP1, SHARPIN, SHC2, SHF, SIAE, SIGMAR1, SIK1, SINHCAF, SIRT2, SIX4, SKAP1, SKAP2, SLA, SLA2, SLAMF8, SLC12A2, SLC13A3, SLC15A2, SLC15A4, SLC17A7, SLC17A9, SLC24A3, SLC25A1, SLC25A22, SLC25A29, SLC25A44, SLC25A47, SLC25A6, SLC2A4, SLC2A6, SLC2A8, SLC35A2, SLC35A3, SLC35B4, SLC35C1, SLC38A3, SLC38A5, SLC39A3, SLC40A1, SLC43A1, SLC44A4, SLC45A3, SLC45A4, SLC46A1, SLC49A3, SLC50A1, SLC5A3, SLC60A1, SLC66A3, SLC6A13, SLC6A6, SLC71A1, SLC8B1, SLC9D1, SLK, SMAP1, SMARCA1, SMARCD2, SMNDC1, SMPDL3A, SNAP23, SNAP25, SNN, SNTB2, SNX10, SNX14, SNX20, SNX27, SNX4, SNX5, SNX6, SNX8, SOCS6, SOD1, SOWAHC, SOX12, SOX8, SP1, SPART, SPCS2, SPI1, SPINT1, SPINT2, SPPL2A, SPRYD3, SPSB3, SPTLC1, SPTLC2, SPTLC3, SQOR, SRD5A1, SREBF1, SREK1, SRGAP1, SRGAP3, SRGN, SRPK1, SSTR5, SSUH2, ST3GAL1, ST3GAL4, ST7, STARD3, STARD7, STAT4, STAT5B, STC1, STC2, STK17A, STK17B, STK4, STKLD1, STOM, STX10, STX11, STX17, STX6, STX7, SULT1A1, SUMO1, SUSD3, SVBP, SYF2, SYK, SYN2, SYNGR1, SYNGR2, SYPL1, SYTL1, TACC1, TAF11, TAF8, TAGAP, TAMALIN, TANK, TAOK3, TAP1, TAP2, TAPBPL, TARDBP, TASOR2, TBC1D12, TCEA3, TCTA, TDRP, TEC, TEDC1, TENT4B, TENT5A, TESC, TESK2, TESPA1, TEX264, TGFB1, TGFBRAP1, TGM1, THAP1, THAP12, THEMIS, THEMIS2, THRAP3, TIFA, TIMD4, TINF2, TIPE2, TLCD1, TLCD4, TLE5, TLK1, TLR7, TLR8, TLR9, TM7SF3, TM9SF2, TMBIM4, TMBIM6, TMED10, TMED8, TMEM127, TMEM160, TMEM163, TMEM164, TMEM170A, TMEM181, TMEM268, TMEM35A, TMEM38B, TMEM86A, TMEM87A, TMEM94, TMPRSS13, TMT1A, TMX2, TNFAIP2, TNFAIP3, TNFRSF18, TNFRSF25, TNFRSF9, TNFSF12, TNFSF13B, TNFSF14, TNIK, TNIP1, TNIP2, TOB1, TOB2, TP53I11, TPCN2, TPD52L1, TPP1, TPRA1, TPRG1L, TPST2, TRAF1, TRAF3IP3, TRAF4, TRAF5, TRAF6, TRAM1, TRAPPC14, TRAPPC2, TRAPPC6B, TRHR, TRIM35, TRIM39, TRIM52, TRIM68, TRMT44, TRPC3, TRPC7, TRPM4, TRPM5, TRPV1, TSEN54, TSLIG1, TSPAN13, TSPAN14, TSPAN15, TSPAN31, TSPAN33, TTC14, TTC3, TTC39C, TTC7A, TXK, TYK2, TYROBP, UAP1, UAP1L1, UBA1, UBASH3B, UBE2D4, UBE2N, UBL3, UBTD1, UCKL1, UHMK1, UIMC1, UNC13D, UNKL, UPK1B, UPK2, UPK3A, URGCP, USB1, USP30, USP47, VAMP5, VAMP8, VASP, VGLL1, VMA22, VPS26A, VPS26B, VPS28, VPS33B, VPS41, VPS4B, VPS9D1, VRK2, VSIR, VTA1, VTI1A, VWA5A, VWA7, WAS, WASHC4, WDFY2, WDR26, WNT2, WSCD2, WWOX, XAF1, XKR8, XKRX, XPNPEP1, XRCC2, XRCC4, YIPF4, YKT6, YPEL3, YY1, ZAP70, ZBED4, ZBTB7C, ZC3H12A, ZCCHC8, ZDHHC11, ZDHHC15, ZDHHC23, ZFYVE16, ZFYVE27, ZG16, ZMYM1, ZMYND19, ZNF180, ZNF292, ZNF341, ZNF365, ZNF366, ZNF408, ZNF462, ZNF544, ZNF644, ZNRF1

Column: Table_2.xlsx-Cluster_4-HGNC_ID
Caption: seawater transfer we compared the snRNAseq profiles at different developmental points [Figure 2A and **Supplementary Table 2**]  Click here for additional data file
Genes (271): ABCB6, ABCC3, ABCC4, ABHD8, ABTB1, ADAM28, AGPAT3, ALDH4A1, ANKRD27, ANKRD6, AOX1, APOC2, ARHGAP21, ARHGAP27, ARHGAP32, ARRDC4, ASAP2, ATG14, ATG9A, ATP10D, ATP1A1, BHLHE40, BRD1, C1orf116, C4BPA, C7, CAMK1, CAMKK1, CAMTA1, CASTOR2, CAVIN2, CCDC88A, CCNG2, CCP110, CDIP1, CDKL1, CDYL2, CFTR, CGNL1, CHD2, CISH, CLIP1, CLU, CNST, COBLL1, COL6A2, COQ8A, CPT1A, CRACR2A, CREBRF, CRYBG3, DCAF8, DCAKD, DEGS1, DENND4C, DEPDC5, DGKZ, DMRT2, DNAJC13, DSEL, DSTYK, DUSP5, EDIL3, EEA1, EFS, EGR1, EIF3A, ENTPD8, EPG5, EPHA2, EPOR, ERBB3, ERN1, EXT1, EZH1, F2RL1, FAIM2, FAM13A, FBXO8, FOS, FOXI1, FOXO4, FOXP4, FRMD4B, FRYL, FSTL3, GPATCH2L, GPCPD1, GPR137C, GREB1L, GSN, HBEGF, HELZ2, HEPACAM2, HERC3, HIVEP3, HOOK1, HPS5, HSPA8, IKBKG, INSR, IRS2, ISCA1, ISYNA1, ITCH, ITGA2, ITPK1, JAG1, JARID2, JPH3, KAT2B, KDM4A, KDM5B, KDM6B, KIF21A, KLF2, KMT2B, LETMD1, LLGL2, LMBR1, LRG1, LRRC4B, LRRK1, LSR, LY75, MAF1, MAFK, MAP3K2, MAPT, MBTD1, MCOLN1, MET, MID1IP1, MINDY1, MINDY2, MMP1, MMP9, MTMR3, MYOC, NAGLU, NAV2, NBEAL1, NBR1, NCAM1, NDRG2, NDUFS1, NEURL1, NF2, NIPBL, NLRC5, NOTUM, NR2F6, NSMAF, NT5C2, NUDT4, ODC1, OGA, OVCH2, P2RY1, PACS1, PARP11, PARP4, PCMTD1, PCMTD2, PCNX3, PDE1C, PDE9A, PDK2, PHF12, PIK3IP1, PLA2G6, PLAU, PLCD3, PLEKHA1, PLEKHA6, PLEKHA7, PLEKHN1, PLPP3, PNISR, PNPLA6, POLM, PPFIBP2, PPP1R15A, PPP1R3C, PPP4R1, PREX1, PRKAA2, PROSER2, PTPN14, PTPN4, PTPRF, PTPRG, QKI, RAPGEF4, RASD1, RB1CC1, RBM33, RELB, REST, RETREG1, RGL2, RNF213, RNF223, RNF44, RTP2, SACS, SASH1, SBNO2, SCARB2, SCRIB, SCYL1, SEMA3F, SEMA6A, SERPINE2, SFMBT1, SGK1, SGSM2, SH2D2A, SH2D3C, SHROOM2, SLC12A3, SLC26A6, SLC43A2, SLC4A4, SLC6A13, SLC6A6, SLC9A6, SLCO2B1, SLK, SLTM, SNX13, SRGAP3, STX12, STXBP5L, SUCO, SVEP1, SYNE3, TANC2, TBC1D13, TECPR2, TJP2, TJP3, TLN2, TMCC3, TMEM131, TNFAIP3, TNRC6B, TP73, TRIB3, TRIP10, TSC22D2, TSPAN13, TUBGCP2, TXNIP, UBR3, UGT1A1, ULK1, UPF3A, USP19, USP2, USP31, USP32, VDR, VPS4A, VWA7, ZFYVE1, ZNF395, ZNF516, ZNFX1, ZRANB1, ZYG11B

Column: Table_2.xlsx-Cluster_5-HGNC_ID
Caption: seawater transfer we compared the snRNAseq profiles at different developmental points [Figure 2A and **Supplementary Table 2**]  Click here for additional data file
Genes (567): AARSD1, AATF, ABCB8, ABHD10, ABRACL, ACAT2, ACBD3, ACOT13, ACSS1, ACTG1, ACTL6A, ACTR2, ACTR3, ACTR6, ADPRM, ADRA2A, AHSA1, ANAPC13, ANKH, ANP32E, ANXA2, ANXA4, AP1M1, AP1S1, AP3M2, APRT, ARCN1, ARF1, ARF5, ARF6, ARL6IP4, ARPC4, ARPC5, ARPC5L, ARV1, ATG3, ATP1B4, ATP6V0A2, ATP6V0E1, ATP6V1E1, ATP6V1F, ATPSCKMT, ATRAID, AURKA, AURKB, B3GNT4, B4GALT7, BANF1, BATF, BRIX1, BYSL, BZW1, C1GALT1, C1GALT1C1, C1QBP, C1orf174, C1orf50, C9orf85, CA2, CABLES2, CACYBP, CALM3, CALU, CAMLG, CBR1, CCDC167, CCDC25, CCL22, CCL26, CCNA2, CCNB1, CCNB3, CCNC, CCR4, CCT6A, CCZ1B, CD226, CD3G, CDC42, CDCA5, CDK2AP1, CDK7, CDKN3, CENPH, CENPU, CERS2, CETN3, CFDP1, CFL1, CHCHD1, CHLSN, CHMP2A, CHMP6, CINP, CIRBP, CISD2, CKAP2, CKS1B, CLEC4E, CNPY4, COPE, COPZ1, COQ5, CORO1A, COTL1, COXFA4L3, CRCP, CRIP2, CRISPLD1, CSNK2A3, CSTB, CTNNBL1, CTPS1, CYB5B, DCAF13, DCK, DCUN1D1, DDX18, DDX24, DEGS1, DIABLO, DIMT1, DKC1, DNAAF10, DNAJA2, DNAJC7, DNAJC8, DNTTIP1, DNTTIP2, DOHH, DPM1, DPP3, DUSP11, DYRK4, EBAG9, EBNA1BP2, EED, EEF1E1, EGLN3, EIF1, EIF1AX, EIF2S1, EIF3J, EIF4A3, EIF5A, ELAVL1, ELOVL7, ELP5, EMC8, ENY2, EOLA1, ERCC6L, ERH, ESRRG, ETF1, ETNK1, EXOC8, EXOSC6, FA2H, FAM107B, FBXO22, FBXO5, FGF23, FKBP2, FNTA, FPGT, FTH1, FUNDC1, G2E3, GADD45A, GALE, GAR1, GCLC, GCLM, GIMAP7, GJB1, GLO1, GLOD4, GMDS, GNA14, GNAI1, GNB1, GNL3, GNL3L, GOLPH3, GOLT1B, GOT2, GPI, GPR61, GSTA4, GSTP1, GZMB, H2AZ2, H3-3A, HIF1AN, HM13, HMGA2, HMGB2, HMGN1, HMGXB4, HNRNPA0, HNRNPA1, HNRNPA3, HNRNPAB, HNRNPH1, HNRNPL, HPRT1, HSBP1, HSP90B1, HTATIP2, HTATSF1, ICMT, IDH1, IER3IP1, IGFBP5, IL17A, IL17RC, IL22RA2, IMP3, INPP1, KDELR2, KDELR3, KHDRBS1, KIF11, KIF24, KMT5A, KRAS, LDHB, LGALS2, LGALS3, LMAN2L, LRRC59, LSM1, LSM2, LSM4, LSM6, LTA4H, LURAP1L, LYAR, LZIC, MACROH2A2, MAGOHB, MAK16, MAL, MANF, MAPRE1, MBD3, MBIP, MED7, METTL18, MICOS13, MIS12, MMGT1, MOB3A, MOSPD2, MPC2, MPDU1, MPHOSPH10, MPHOSPH6, MPV17L2, MRPL2, MRPL45, MRPL55, MRPS15, MRPS18A, MRPS26, MRPS31, MRTO4, MTFP1, MVD, MYL6, NAA10, NAA50, NAE1, NANP, NARF, NASP, NCBP2, NDUFAF8, NECAP2, NEK2, NGDN, NHP2, NIPSNAP2, NMRK2, NONO, NOP16, NOP58, NOPCHAP1, NOXO1, NPL, NPM1, NPM3, NSFL1C, NTAQ1, NTMT1, NUCKS1, NUDC, NUP43, NUS1, NUSAP1, NXT2, OSTF1, OTC, OVCA2, OXGR1, PA2G4, PAF1, PAX1, PBDC1, PBK, PCNA, PDAP1, PDCD5, PDE7A, PDK3, PELO, PFDN4, PFDN5, PFKFB3, PGM3, PI16, PKN2, PLAC8L1, PNPT1, POLB, POLE3, POLR2F, POP4, PPA1, PPAN, PPIB, PPID, PPIE, PPIG, PPIH, PPP1CC, PPP2CA, PPP4C, PPP6C, PQBP1, PRC1, PRIM1, PRKAG1, PRKAR2B, PRKCSH, PSMA6, PSMA7, PSMB5, PSMC3, PSMC6, PSMD11, PSMD12, PSMD13, PSMD5, PSMD6, PSMD7, PSMD8, PTGES3, PTMA, PTPA, PTTG1IP, PUM3, PURB, RAB27A, RAB7A, RABIF, RABL3, RAE1, RANBP1, RBBP4, RBM22, RBM8A, RBMX, RCAN1, RCAN3, RCC2, RDH16, RER1, RHBG, RHOG, RILPL2, RNF168, RPA3, RPF1, RPF2, RPUSD4, RRM2, RRP36, RRP8, RRS1, RTCA, RTN4IP1, RTRAF, RUVBL2, RWDD1, SAE1, SAMSN1, SAMTOR, SAP30L, SAR1A, SARNP, SC5D, SCLY, SCO1, SDF2L1, SDHD, SEC22B, SEC61A1, SENP3, SERP1, SET, SF3A3, SH3BGRL3, SH3GL1, SHCBP1, SIRT1, SKA1, SKP1, SKP2, SLA2, SLBP, SLC25A35, SLC2A13, SLC31A1, SLC35A1, SLC35A4, SLC35E1, SLC39A7, SLC52A2, SMARCAD1, SNF8, SNRPA, SNRPB2, SNRPC, SNRPD2, SNRPF, SNX6, SPDEF, SPINK1, SPR, SREK1IP1, SRFBP1, SRM, SRP14, SRP9, SRPRB, SRSF1, SSB, SSBP1, SSR2, SSR4, STARD10, STEEP1, STMN1, STOML2, STX4, SUCNR1, SULT6B1, SUMO2, SURF4, SYNCRIP, SYPL1, TACC3, TAF13, TALDO1, TATDN1, TAX1BP3, TBL2, TDG, TEFM, TERF2IP, TES, TEX261, TGIF2-RAB5IF, THOC3, THTPA, TIA1, TIMCC, TIMM13, TIMM21, TIMM22, TIMM44, TIMM8B, TINF2, TIPE2, TLCD3A, TMCO1, TMED1, TMED10, TMED2, TMED3, TMED7, TMED9, TMEM101, TMEM120A, TMEM144, TMEM147, TMEM167A, TMEM168, TMEM223, TMEM263, TMEM41B, TMEM53, TMPO, TMPRSS4, TNFRSF6B, TNNC2, TOMM22, TOMM40, TOP1, TOR4A, TRAPPC4, TRIB2, TRIM52, TRMT2A, TRMU, TRPV6, TSEN34, TSFM, TSN, TST, TTC1, TUBA1A, TUBA1C, TUBB4B, TUBD1, TUSC2, TWF1, TXNDC17, TXNDC5, TXNRD3, UBA2, UCHL3, UQCC5, UTP18, UTP3, UTP4, VAPA, VAPB, VGLL1, VKORC1L1, VMA21, VMAC, VMP1, VPS25, VRK1, WDR5, WDR55, WDR73, WDR77, XBP1, XPA, YAE1, YIPF5, YIPF6, YWHAZ, ZBED1, ZDHHC6, ZG16, ZMAT2, ZNF346, ZNF518B, ZNF544, ZNF830, ZNHIT2, ZRANB2

Column: Table_1.xlsx-Pavement_Cells-HGNC_ID
Caption: clusters, which are defined by the correlative co-expression of a list of marker genes (**Supplementary Table 1**)  Click here for additional data file
Genes (412): ABCA12, ABCB1, ABCC3, ABI1, ABR, ACSBG2, ACTN4, ACVR2A, ADAM9, ADGRF1, ADRB3, AGPS, AHNAK, ALCAM, ALDH16A1, ALDH3B1, ALOXE3, AMD1, ANKS1A, ANO9, ANXA3, AOPEP, AP1G2, AP1S3, APBB2, APOC1, APOE, APOLD1, ARFGEF2, ARHGAP27, ARHGAP28, ARHGAP32, ARHGAP35, ATL3, ATP1A1, ATP1A3, ATP1B1, ATP8B1, B4GALT1, BCAM, BCL2L12, BCL2L14, BNIPL, BTN1A1, CALD1, CALM3, CAPN9, CARD14, CASP6, CAST, CCDC186, CCL20, CCND1, CD40, CD59, CD74, CD81, CDC42BPB, CDKN2B, CEP350, CERS2, CGN, CGNL1, CHKA, CIRBP, CLCN3, CLDN3, CLDN4, CLDN7, CLIC1, CNBP, CNKSR1, COL1A1, COL1A2, COL4A1, CPT1A, CRIM1, CRYBG2, CSRNP2, CST3, CXADR, CYBA, CYP1B1, CYP27A1, DAAM1, DBNL, DCST2, DDX21, DGKQ, DHRS13, DIAPH2, DLG1, DOK4, DSC2, DUSP1, EDEM1, EEF1A1, EEF1B2, EEF1G, EEF2, EFHD2, EFNA1, EIF3F, ELF3, ELOVL6, ELOVL7, EML1, EPPK1, EPS15L1, EPS8L1, ERBB2, ERBB3, ESYT2, ESYT3, EVPL, EZR, F11R, F3, FA2H, FAM3C, FAU, FBXO8, FLNA, FMN1, FMNL1, FOXI1, FRMD4B, FTH1, GALNT2, GALNT4, GALNT8, GATA2, GBP1, GCOM1, GDPD3, GFPT2, GFUS, GGT5, GIMAP7, GLB1L2, GOLGA2, GPRC6A, GPSM1, GRHL1, GRHL3, GRK5, GSAP, HACL2, HBE1, HBZ, HERC3, HIP1R, HIPK2, HLA-DQA1, HLA-DQB1, HSD17B12, HSP90AB1, HYAL2, ID1, IDH2, IFRD1, IKZF4, IL17RC, IRF1, ITGB1, ITPR1, KARS1, KIAA1671, KMT2C, KRT14, KRT18, KRT8, LARP1, LDHB, LDLR, LIPH, LMNA, LMO7, LNPEP, LY75, MAGI1, MAGI3, MAL, MAN1A1, MAP4K2, MAP7D1, MCTP2, MDH1, MGAT4A, MICAL2, MID1IP1, MNMIP1, MOSPD2, MUC15, MXD4, MYH9, MYL9, MYO1B, MYO1E, MYO5B, NACA2, NECTIN2, NET1, NFIB, NFKBIA, NFKBIZ, NME2, NOP56, NQO1, NRBP1, NRG4, NUCLEOLIN, OPTN, OSBPL2, OXSR1, PARD3B, PARP14, PAX1, PAX9, PDE4B, PDZD8, PFN1, PHTF1, PIK3R1, PINLYP, PITPNC1, PKN2, PLEKHA7, PNP, PPARG, PPARGC1B, PPFIBP2, PPL, PPM1H, PPP1R12A, PPP1R13L, PPP3R1, PRKCH, PRKCI, PROSER2, PRRG2, PRSS27, PRSS33, PSD2, PTGDS, PTMA, PTP4A2, PTPN21, PTPN22, PTPRF, PTTG1IP, RAB11A, RABGAP1L, RACK1, RALGAPA2, RAP1GAP, RBMS1, RFLNA, RHCG, RHOA, RHOF, RNF128, RNH1, RPL10, RPL10A, RPL11, RPL12, RPL13, RPL13A, RPL14, RPL15, RPL17, RPL18, RPL21, RPL22, RPL22L1, RPL23, RPL23A, RPL24, RPL26, RPL27, RPL27A, RPL28, RPL29, RPL3, RPL31, RPL32, RPL34, RPL35, RPL35A, RPL36, RPL36A, RPL37, RPL37A, RPL38, RPL39, RPL4, RPL5, RPL6, RPL7, RPL7A, RPL8, RPLP0, RPLP1, RPLP2, RPS10, RPS11, RPS12, RPS13, RPS14, RPS15, RPS15A, RPS16, RPS17, RPS18, RPS19, RPS2, RPS20, RPS21, RPS23, RPS24, RPS25, RPS26, RPS27, RPS27A, RPS28, RPS3, RPS3A, RPS4X, RPS5, RPS6, RPS7, RPS8, RPSA, RSRP1, RTN1, S100A10, S100A4, SAT1, SCEL, SCRIB, SDC2, SECISBP2L, SERBP1, SESN1, SH3D19, SKIL, SLC14A1, SLC22A17, SLC25A29, SLC25A3, SLC25A6, SLC2A1, SLC35E2B, SLC39A14, SLC4A4, SLC6A7, SLC9A3, SLCO2B1, SLK, SORL1, SORT1, SPARC, SPINK1, SPINT2, SPNS2, SPTBN2, ST14, STAP2, STARD3, STAT4, STK10, STK40, STRN, SYNE3, TAOK1, TAX1BP1, TCF3, TCF7L1, TEAD3, THRB, TJP1, TLCD4, TM9SF2, TMEM184A, TMEM59, TMSB10, TNRC6C, TP53INP2, TPD52L2, TPT1, TRAF4, TRIM16, TRIM35, TRIM39, TRIM52, TTC39A, UBA52, USP31, USP43, VAMP8, VMP1, VPS4B, VSIG10, WASL, WIPF2, WNK2, WWC1, YBX1, YPEL3, ZCCHC2, ZDHHC9

Column: Table_1.xlsx-Erythrocytes-HGNC_ID
Caption: clusters, which are defined by the correlative co-expression of a list of marker genes (**Supplementary Table 1**)  Click here for additional data file
Genes (249): ABCA12, ABCB1, ACTG1, ACVR2A, ADAM9, ADGRF1, AFDN, AGPS, AKAP9, ALAS2, ALG12, APOLD1, APP, ASAP2, ASTL, ATP1B1, ATP5F1E, ATP5MJ, ATP8B1, B4GALT1, BCL2L14, BNIPL, BTF3, CA2, CASP6, CAST, CCDC186, CCND1, CCNL1, CD40, CDC42BPA, CDC42BPB, CERS2, CFL1, CGNL1, CHKA, CIRBP, CLDN4, CLIC1, COL4A1, CORO1A, CPNE8, CPT1A, CTNNA1, CXADR, DDX21, DDX5, DHRS13, DIAPH1, DLG1, DSG2, EEF1A1, EEF1B2, EEF1D, EEF1G, EEF2, EIF3F, ELF3, ELOVL7, EPAS1, EPPK1, EPRS1, EPS8L1, ESRP1, ETNK1, EZR, F3, FAU, FBXO8, FKBP1B, FMNL1, FTH1, GAPDH, GATA2, GBP1, GFPT2, GOLGA4, GPATCH8, GPCPD1, GRHL1, GSAP, H2AZ2, HACL2, HBE1, HBZ, HEATR5B, HIP1R, HSD17B12, HSP90AB1, HSPA8, HYAL2, IL2RG, ILDR1, KIAA1217, LDLR, LENG8, LIPH, LMO7, MAGI1, MID1IP1, MPEG1, MSN, MYL12A, MYO1B, NACA2, NECTIN2, NEURL1, NFKBIZ, NME2, NRBP1, NUCLEOLIN, PABPC1, PARP14, PFN1, PGAP1, PINLYP, PKN2, PPARGC1B, PPIA, PRSS27, PTMA, PTPN22, PTPRC, PTTG1IP, RACK1, RALGAPA2, RAN, RAP1GAP2, RAPGEF5, RBM5, RBMS1, RGL2, RHAG, RHBG, RHCG, RNF128, RNH1, RPL10, RPL10A, RPL11, RPL12, RPL13, RPL13A, RPL14, RPL15, RPL17, RPL18, RPL19, RPL21, RPL22, RPL22L1, RPL23, RPL23A, RPL24, RPL26, RPL27, RPL27A, RPL28, RPL29, RPL3, RPL31, RPL32, RPL34, RPL35, RPL35A, RPL36, RPL36A, RPL37, RPL37A, RPL38, RPL39, RPL4, RPL5, RPL6, RPL7, RPL7A, RPL8, RPL9, RPLP0, RPLP1, RPLP2, RPS10, RPS11, RPS12, RPS13, RPS14, RPS15, RPS15A, RPS16, RPS17, RPS18, RPS19, RPS2, RPS20, RPS21, RPS23, RPS24, RPS25, RPS26, RPS27, RPS27A, RPS28, RPS29, RPS3, RPS3A, RPS4X, RPS5, RPS6, RPS7, RPS8, RPSA, RSRP1, RTF1, S100A10, S100A4, SCEL, SCRIB, SEMA4F, SERBP1, SF3B1, SH3BGRL3, SLC25A3, SLC25A6, SLC26A6, SLC6A7, SLCO2B1, SLK, SORL1, SPNS2, SREK1, SRRM1, SRSF11, SRSF5, ST14, TEAD3, THRB, TLCD4, TMSB10, TP53INP2, TPT1, TRAF4, TRIM39, TRIM52, TUBB4B, UBA52, VMP1, YBX1, ZG16, ZMYND8

Column: Table_1.xlsx-Vascular_Cells_1-HGNC_ID
Caption: clusters, which are defined by the correlative co-expression of a list of marker genes (**Supplementary Table 1**)  Click here for additional data file
Genes (246): ABCA12, ABCB1, ACTN1, ACVR2A, ACVRL1, ADAM10, ADAM28, ADGRF1, ADGRL2, AEBP1, AFAP1L1, AFDN, AGRN, AHNAK, ANTXR1, ANXA3, APLP1, APOC1, APOE, APOLD1, APP, ARHGAP23, ATP1A1, ATP1B1, BAMBI, BCAM, BCL2, BCL2L14, BICD2, BMPER, BMPR1A, BNIPL, C4B, CALM3, CAPN9, CARMIL1, CCDC80, CCND1, CD151, CD40, CD59, CD63, CD81, CDH1, CDKN1B, CEBPD, CFTR, CGNL1, CLDN4, CLDN7, CLIC1, COL11A1, COL17A1, COL18A1, COL1A1, COL1A2, COL20A1, COL24A1, COL4A1, COL4A5, COL4A6, CPT1A, CPXM1, CRIM1, CST3, CTNNB1, CTSH, CUX1, CXADR, CYBA, DAG1, DBNL, DDR1, DLC1, DMRTA1, EEIG1, ELOVL7, EPAS1, EPCAM, EPHB3, EPS8L1, ESRP1, EVPL, EXOC3L2, EZR, F3, FAT2, FBXO8, FHOD3, FKBP10, FLNA, FMNL1, FNDC3B, GAS6, GATA2, GATA3, GATD3, GBP1, GFPT2, GJB4, GLG1, GPCPD1, GRHL1, GSAP, GSTA4, HBE1, HBZ, HIP1R, ID1, ID2, ID3, IGF1R, ILDR1, ISM1, ITGA3, ITGA6, ITGB1, ITM2B, JAG2, KARS1, KCP, KIF26A, KIF26B, KRT14, KRT18, KRT8, LAMA3, LAMA5, LAMC1, LDLR, LIPH, LMNA, LMO4, LRP4, LRP5, LTBP1, LUZP1, MAGI1, MAL, MARCKSL1, MBNL2, MBTPS1, MDK, MIDN, MPZL2, MSI2, MYO1B, MYO1C, MYOF, NCOR1, NECTIN2, NEURL1, NFIB, NFKBIZ, NPNT, NRBP1, NUAK1, P2RX1, P4HA1, PAK2, PGAP1, PINLYP, PKDCC, PKN2, PLA2G4F, PLEC, PLPP1, PLS3, PMEPA1, PPARGC1B, PPFIBP1, PPL, PRKCH, PROSER2, PRSS27, PRSS33, PTPN22, PTPRF, PTPRK, PTPRS, PTTG1IP, QKI, RAPGEF1, RAPGEF5, RBP4, RHAG, RHBG, RHCG, RYK, S100A10, SAT1, SCEL, SCUBE2, SDC2, SEMA3F, SEMA4F, SEMA6A, SERPINE2, SGK2, SH2B2, SH2D3A, SIK3, SKI, SLC2A1, SLC6A7, SLC9A3, SLCO2B1, SMAD6, SORBS3, SPACA4, SPARC, SPINT1, SPINT2, SPNS2, SPON1, SPTAN1, ST14, SYNPO, TENM3, TFRC, TGFBR3, THRB, THY1, TIMP3, TINAGL1, TIPE2, TLCD4, TNFRSF21, TNS1, TP63, TPD52L2, TRIB2, TRIM16, TRIM39, TSHZ2, TTC39A, TXNIP, UTRN, VEGFA, VWA1, VWA7, WLS, WNK2, WNT11, WNT5A, ZG16

Column: Table_1.xlsx-Pillar_Cells-HGNC_ID
Caption: clusters, which are defined by the correlative co-expression of a list of marker genes (**Supplementary Table 1**)  Click here for additional data file
Genes (410): ABCA12, ABCB1, ABR, ACTA2, ACTN4, ADGRF1, AHNAK, AKAP9, ALG12, ANGPTL2, ANXA1, ANXA2, ANXA3, APOC1, APOE, APOLD1, APP, ATP11C, ATP1A1, ATP1A3, ATP1B1, ATP8B1, B2M, BCAM, BCL2L14, BIRC2, BLTP1, BMP5, BNIPL, BTF3, BTG1, C4B, CALD1, CALU, CASP6, CAST, CASZ1, CAVIN1, CCDC186, CCDC80, CCN2, CCND1, CCNL1, CD40, CD74, CD81, CDC42BPB, CDH1, CFL1, CGNL1, CHD2, CHKA, CILP2, CIRBP, CLDN4, CLDN7, CLIC1, COL11A1, COL11A2, COL12A1, COL16A1, COL1A1, COL1A2, COL22A1, COL27A1, COL2A1, COL4A1, COL5A1, COL5A2, COL6A1, COL6A2, COL6A3, COL6A6, COL8A2, COL9A1, COL9A2, CPAMD8, CPNE8, CPT1A, CREBRF, CRIP1, CRISPLD1, CSNK1A1, CTHRC1, CTSH, CXADR, CYBA, DBNL, DCN, DDX5, DIAPH1, DLG1, DLX5, DSG2, DSP, EEF1A1, EEF1D, EEF1G, EEF2, EFHD2, EFNA2, EFNA5, EFNB1, ELF3, ELOVL7, EMILIN1, EPAS1, EPCAM, EPPK1, EPRS1, EPS8L1, ERBIN, ESRP1, ESYT3, ETNK1, EVPL, EZR, F11R, F3, FAT4, FBN2, FBXO8, FKBP10, FLI1, FLNA, FMNL1, FN1, FNDC3B, FRYL, FRZB, FSTL1, GALNT4, GATA2, GBP1, GFPT2, GOLGA2, GOLGA4, GPATCH8, GPCPD1, GRHL1, GRN, GSAP, HEATR5B, HELZ2, HEXB, HIP1R, HLA-DQA1, HLA-DQB1, HSD17B12, HSPG2, HYAL2, ID2, ILDR1, IRF1, IST1, ITGB1, KARS1, KCTD1, KMT2C, KRT14, KRT18, KRT8, LAMP2, LDLR, LENG8, LIPH, LNPEP, LOX, LOXL4, LRP1, LRP5, LRRFIP1, LTBP1, LUM, LYG2, MAL, MAN1A1, MARCKS, MECOM, MFAP2, MGP, MID1IP1, MMP14, MMP2, MR1, MSN, MXRA8, MYH9, MYL6, MYL9, MYO1B, MYO6, MYOC, NACA2, NCAM1, NECTIN2, NEO1, NEURL1, NFKBIA, NFKBIZ, NID1, NME2, NPM1, NPR2, NQO1, NRP2, NUAK1, OGT, OLFML3, OSTF1, PAFAH1B1, PARP14, PARP4, PAX1, PAXBP1, PCOLCE, PDGFRA, PDGFRL, PDZD8, PFN2, PGAP1, PINLYP, PITPNC1, PKN2, PLOD2, PNN, PNRC2, POSTN, PPARGC1B, PPIA, PPIB, PPL, PPP1R13L, PRDM16, PRELP, PRKCH, PROSER2, PRSS27, PRSS33, PRSS35, PTGDS, PTMA, PTP4A2, PTPN22, PTPRF, PTPRS, PTTG1IP, RACK1, RAP1GAP2, RBMS3, RECK, RGL2, RGS5, RHAG, RHBG, RHCG, RNF128, RNH1, RPL10, RPL10A, RPL11, RPL12, RPL13, RPL13A, RPL14, RPL15, RPL17, RPL18, RPL21, RPL22, RPL23, RPL23A, RPL26, RPL27, RPL27A, RPL28, RPL29, RPL3, RPL31, RPL32, RPL34, RPL35, RPL36, RPL36A, RPL37, RPL37A, RPL38, RPL39, RPL5, RPL6, RPL7, RPL7A, RPL8, RPLP0, RPLP1, RPLP2, RPS10, RPS11, RPS12, RPS13, RPS14, RPS15, RPS15A, RPS16, RPS17, RPS18, RPS19, RPS2, RPS20, RPS21, RPS23, RPS24, RPS25, RPS26, RPS27, RPS27A, RPS28, RPS3, RPS3A, RPS4X, RPS5, RPS6, RPS7, RPS8, RPSA, RRBP1, RSRP1, RTF1, RTN1, S100A10, SAT1, SCEL, SCRIB, SDC2, SELENON, SELENOP, SEMA4F, SERPINF1, SF3B1, SGK2, SH3BGRL3, SH3PXD2A, SHOX, SIK1, SLC25A22, SLC2A1, SLC6A6, SLC6A7, SLC9A3, SLCO2B1, SLIT1, SLIT3, SLK, SNRNP70, SORL1, SORT1, SOX9, SPARC, SPINK1, SPINT2, SPNS2, SPTLC2, SREBF2, SREK1, SSR2, ST14, STRN, SYNGR2, SYNPO, TAGLN, TAPBP, TASOR2, TFPI, THBS1, THBS4, THRB, TIMP2, TLCD4, TMEM258, TMPRSS4, TNIP1, TNMD, TNS1, TP53INP2, TPD52, TPM4, TPT1, TRAF4, TRIM39, TRIM52, TTC3, TTC39A, TUBB, TWIST2, TXNIP, UBA52, UBR4, UBTD2, VIT, WFDC3, WNT5A, WWC1, WWP2, YBX1, ZFP36L1, ZG16, ZMYND8, ZNF462, ZNF469, ZSWIM6
